Gene lists read by software from the paper's tables and supplementary files (Rummagene). Names were converted to human gene symbols, whatever the organism studied; row order is not kept.

Genes (14): KCNK1 KCNK12 KCNK18 KCNK5 KCNK4 KCNK15 KCNK16 KCNK13 KCNK2 KCNK3 KCNK9 KCNK6 KCNK17 KCNK10
Column: v1.xml-Table_11-K2P_protein

Genes (15): KCNK12 KCNK5 KCNK9 KCNK4 KCNK15 KCNK7 KCNK16 KCNK1 KCNK10 KCNK17 KCNK6 KCNK3 KCNK18 KCNK2 KCNK13
Column: v1.xml-Table_11-HUGO_gene_name; v1.xml-Table_11-Alt_gene_name

Paper: PMC12947472
